Paper: PMC6440281
Source: Rummagene, which extracts columns of genes from supplementary tables. Genes are given as human symbols even where the study used another organism, and not in the table's order.

Column: 12859_2019_2651_MOESM7_ESM.xls-one_mediator-Cis-gene
Caption: file 3, Additional file 4, Additional file 5, Additional file 6 and Additional file **7**  Mediated trans-eQTLs in the combined samples of Asian populations. (XLS 91 kb)
Genes (18): CCDC74A, CCT8, CHD7, GPSM1, HLA-DRB1, HLA-DRB5, HNF4G, HSD17B7, KANK2, MRPS31, MYH9, PHACTR2, PLEKHG2, RPL28, SLC38A9, SUMF2, UNC50, ZGRF1

Column: 12859_2019_2651_MOESM7_ESM.xls-one_mediator-Trans-gene
Caption: file 3, Additional file 4, Additional file 5, Additional file 6 and Additional file **7**  Mediated trans-eQTLs in the combined samples of Asian populations. (XLS 91 kb)
Genes (21): ARHGEF2, ATIC, CCDC74B, CCM2, CEBPE, CES3, DVL1, FBXW9, GTF3C2, HIF1A, HLA-DRB1, LIMS1, LRRK2, PRP4K, RETSAT, RPL34, SMARCD2, TOMM22, TRIM56, USP49, XRN1

Column: 12859_2019_2651_MOESM7_ESM.xls-two_mediators-Cis-gene1
Caption: file 3, Additional file 4, Additional file 5, Additional file 6 and Additional file **7**  Mediated trans-eQTLs in the combined samples of Asian populations. (XLS 91 kb)
Genes (8): CCDC74A, HEMK2, HLA-DRB5, PDXDC1, RABGEF1, SLC2A8, SUMF2, WDR4

Column: 12859_2019_2651_MOESM7_ESM.xls-two_mediators-Cis-gene2
Caption: file 3, Additional file 4, Additional file 5, Additional file 6 and Additional file **7**  Mediated trans-eQTLs in the combined samples of Asian populations. (XLS 91 kb)
Genes (10): ENOSF1, HLA-DRB1, LTN1, MZT2A, NDUFV3, NIPSNAP2, PLEKHB2, RRN3, VKORC1L1, ZNF79

Column: 12859_2019_2651_MOESM7_ESM.xls-two_mediators-Trans-gene
Caption: file 3, Additional file 4, Additional file 5, Additional file 6 and Additional file **7**  Mediated trans-eQTLs in the combined samples of Asian populations. (XLS 91 kb)
Genes (6): B4GALT2, BAG5, CAPS, CCDC74B, COA7, LIMS1

Column: 12859_2019_2651_MOESM6_ESM.xls-one_mediator-Cis-gene
Caption: likelihood ratio test, have limited power when there are a large number of mediators [2**6**]  Mediated trans-eQTLs in CEU. (XLS 94 kb)
Genes (22): AKAP8, CCDC74A, CCT8, COQ3, EVC, HLA-DRB1, HLA-DRB5, MANBA, MAP2K4, MAP3K11, ME2, NAPG, PSMD3, RPL13, RPS6KA2, SAMM50, SARS2, SNX30, TMEM127, TMEM177, ZNF470, ZNF671

Column: 12859_2019_2651_MOESM6_ESM.xls-one_mediator-Trans-gene
Caption: likelihood ratio test, have limited power when there are a large number of mediators [2**6**]  Mediated trans-eQTLs in CEU. (XLS 94 kb)
Genes (22): ACSL3, ACSM1, ATN1, B4GALT2, CCDC74B, CD59, CENPH, CYGB, DCUN1D1, DEDD2, IRAG2, LIMS1, MUC3A, NCOA5, NELFB, NPY, PIK3R3, PRDM1, REV1, SLC10A2, SORCS2, TLK1

Column: 12859_2019_2651_MOESM6_ESM.xls-two_mediators-Cis-gene1
Caption: likelihood ratio test, have limited power when there are a large number of mediators [2**6**]  Mediated trans-eQTLs in CEU. (XLS 94 kb)
Genes (5): CD151, HLA-DRB1, HLA-DRB5, MUTYH, ST7L

Column: 12859_2019_2651_MOESM6_ESM.xls-two_mediators-Cis-gene2
Caption: likelihood ratio test, have limited power when there are a large number of mediators [2**6**]  Mediated trans-eQTLs in CEU. (XLS 94 kb)
Genes (5): AKR1A1, CEND1, HLA-DRB1, PSMB9, ST7L

Column: 12859_2019_2651_MOESM6_ESM.xls-two_mediators-Trans-gene
Caption: likelihood ratio test, have limited power when there are a large number of mediators [2**6**]  Mediated trans-eQTLs in CEU. (XLS 94 kb)
Genes (7): B4GALT2, LIMS1, OXT, PRRT3, RPL34, SEM1, SNCA
